Source: Rummagene, which extracts columns of genes from supplementary tables. Genes are given as human symbols even where the study used another organism, and not in the table's order.

Genes (15): B3GAT1, CCR2, CCR4, CCR5, CCR6, CCR7, CD14, CD19, CD4, CD69, CD8A, CXCR3, CXCR5, KLRB1, PNKD
Column: EJI-54-2451189-s002.xlsx-Sheet1-Supplementary_Table_1_-_Antibodies

Paper: PMC11628920
